Gene lists read by software from the paper's tables and supplementary files (Rummagene). Names were converted to human gene symbols, whatever the organism studied; row order is not kept.

Genes (16): PUDP, EIF1AY, USP9Y, KDM5D, KDM5C, EIF1AX, KDM6A, ZRSR2, DDX3Y, RPS4Y1, NLGN4Y, TMSB4Y, RPS4X, UTY, ZFX, ZFY
Column: main.nxml--Gene_Symbol

Paper: PMC6883319
